Paper: PMC7378917
Source: Rummagene, which extracts columns of genes from supplementary tables. Genes are given as human symbols even where the study used another organism, and not in the table's order.

Column: jcav11p5150.nxml--Unnamed_0
Genes (14): ACTL10 CEBPA DNMT3A FLT3 HR IDH1 IDH2 KRAS NPM1 NRAS PTPN11 RUNX1 TET2 WT1
